Source: Rummagene, which extracts columns of genes from supplementary tables. Genes are given as human symbols even where the study used another organism, and not in the table's order.

Genes (21): ACTB, AK2, ASRGL1, ATP5PD, ATP5PO, COX6A1, DNAL1, FABP9, GAPDH, GPX4, GSTM5, HADHA, ODF2, PGAM2, PHB1, PPP1CA, PRDX5, ROPN1, SDHB, SPA17, UQCRFS1
Column: 12864_2016_Article_2979.nxml--Symbol
Caption: values in the control and BPA-treated spermatozoa are shown in Fig. 3 and Table **1**  Proteins with a significantly lower or higher expression in treatment and control groupsControlEnergy metabolism (46 %)ATP5HATP5OHADHACOX6A1PGAM2OXCT2AISOC2AGAPDHAK2SDHBUQCRFS1Cytoskeletal/structural proteins (25 %)ROPN1ACTBFABP9ODF2PMP20ASRGL1Fertility Related Proteins (17 %)PHBPPP1CADNAL1SPA17Stress response proteins/ROS metabolism (12 %)GSTM5GPX4PRDX5

Paper: PMC4977886
